Paper: PMC10193616
Gene lists read by software from the paper's tables and supplementary files (Rummagene). Names were converted to human gene symbols, whatever the organism studied; row order is not kept.

Column: 40246_2023_Article_493.nxml--Gene
Caption: comparing the genetic variants in the sensitive group to the resistant group, we identified **2**  Genetic variants only identified in Trastuzumab-resistant groupTP53ATMCDH1RB1GNASVHLMLH1SMOSMARCB1
Genes (9): ATM, CDH1, GNAS, MLH1, RB1, SMARCB1, SMO, TP53, VHL

Column: 40246_2023_493_MOESM1_ESM.docx-0-Gene
Caption: A total of 57 genetic variants were identified in eight genes (ATM, CDH**1**)  Additional file 1: Supplementary tables
Genes (8): ATM, CDH1, GNAS, IDH1, RB1, STK11, TP53, VHL

Column: 40246_2023_493_MOESM1_ESM.docx-1-Gene
Caption: A total of 57 genetic variants were identified in eight genes (ATM, CDH**1**)  Additional file 1: Supplementary tables
Genes (10): ATM, CDH1, GNAS, IDH1, MLH1, RB1, SMARCB1, SMO, TP53, VHL
